Paper: PMC5750708
Gene lists read by software from the paper's tables and supplementary files (Rummagene). Names were converted to human gene symbols, whatever the organism studied; row order is not kept.

Column: molce-40-12-897.nxml--Symbol
Caption: list of molecules that have been reported to mediate UPS-autophagy crosstalk is summarized in **Table 1**  Molecules facilitating UPS-autophagy crosstalkATF4ATG5ATG7BAGBNIP3BRCA1CALCOCO2CaMKKβCBLCHIP (STUB1)DRAM1EI24EIF2S1FOXO1FUNDC1GSK-3βHDAC6HSP90AA1HSPA4HSPA5 (GRP78/BiP)HTTKEAP1LAMP2LC3mTORNBR1NRF2OPTNp62 (SQSTM1)Parkin (PRKN)PINK1PRKAA1RNF185RNF5SMURF1SNCATAX1BP1TP53TRAF6TRIM13Ub (UBB)
Genes (31): ATF4 ATG5 ATG7 BNIP3 BRCA1 CALCOCO2 CBL DRAM1 EI24 EIF2S1 FOXO1 FUNDC1 HDAC6 HSP90AA1 HSPA4 HTT KEAP1 LAMP2 MAP1LC3A NBR1 OPTN PINK1 PRKAA1 RNF185 RNF5 SMURF1 SNCA TAX1BP1 TP53 TRAF6 TRIM13
